Paper: PMC12420692 (part 3 of 5)
Gene lists read by software from the paper's tables and supplementary files (Rummagene). Names were converted to human gene symbols, whatever the organism studied; row order is not kept.

Column: 11060_2025_5151_MOESM1_ESM.xlsx-S_Table_14-S_Table_14_Summary_of_protein_group_collapsing_to_unique_gene_symbols_for_WHO_Grade_4_IDH-MT
Genes (1414): HNRNPR PLEC DDX19B G6PD DHX9 PCBP3 ATP5F1B RAB3D DDX17 SERPINH1 EFEMP1 APRT RCN1 EIF1AY MAPK1 PLS3 PCBP1 ACLY PSAP KHDRBS3 ATP5PF CTSD PICALM ARHGAP1 ALDH6A1 CKAP4 IDH2 MYH10 SEC61A1 PSMA5 EZR TLN2 HP1BP3 SNCA ERLIN2 RAB5C KRT84 EHD3 PRKACB IGLL5 GDI2 OCIAD1 RPL22 PSMA8 NAP1L4 CD59 HSP90AA1 CSRP2 CCT2 HNRNPM CHI3L1 IDH1 ATP2B4 PPIF LRRC47 RAB6B LSAMP SYT2 TNPO1 HNRNPH1 RPS18 STX1B PRKDC GPX1 UQCRB PHB2 ENO2 RPL23 NDUFV1 ALDH2 CDK12 UGGT1 NTM RPS4X SEPTIN6 CRYZ PAFAH1B3 DECR1 PSMB6 NSFL1C LMNB2 ACADVL ATP6V1D SEC61G MPO RHOC CDK6 PPA2 SLC1A6 LUC7L2 SDHA YWHAG ANXA5 APEH PSMC5 RPL10A PDIA6 TRIM33 ARPC4-TTLL3 CCT4 PACSIN2 HSPE1 DYNC1H1 TTR ATP2A1 LRP1 TUBB6 LTA4H C4A PSMA6 TRIM28 ACTB RPL14 CDC42EP4 PAFAH1B1 CDC42 H2AC6 RBMX LMNA RPS11 SLC25A4 RPL7 ATP1A2 LGALS3 PHGDH NME2 DNAJB6 ACTC1 ATP6V1G2 MAOB MAT2A RAP2B CD99 SNCB GAA ARPC4 COTL1 NDRG1 HSPA8 RPL12 GSTM1 MANF PARP1 PSMC3 MAOA EIF5A2 H2AZ1 SSB PARK7 HNRNPD RPLP2 OTUB1 ABAT AKAP12 HP UGP2 CRYL1 MBP TFG COL4A1 NDUFS4 STXBP1 MDH2 CCT7 ACTN2 PPP1CB LANCL1 UBE2L3 ADPRS GC H2BC13 COL11A1 RPS4Y1 ANXA6 STMN1 NACA H1-6 H4C1 VPS4A TMEM109 COXFA4 HBB SERPIND1 CDK3 RPLP0 SUMO2 H2BC14 S100A1 HLA-B HSPD1 RPS26 C3 CKAP5 UBE2V1 BZW1 TSG101 COMT ARF1 PSMD14 GOT2 H2AC25 HBG2 TIMM9 SYT1 NONO RPS23 PGRMC1 REEP5 RAB2A ANP32B ARPC2 VAMP2 SYN3 OGDH BDH2 RAB3A PRDX4 PRPH IVD CDK16 ALDOC EHD2 QKI EIF2S1 ATP6V1E1 XRCC6 NDUFA2 CPNE3 H2AC11 APOA2 ATP2B3 PPP2R2A RPL26 UQCRFS1 PDIA3 ERO1A KHDRBS1 FARSA PCBP2 DPP3 UBE2N VPS35 RPS25 SNX3 DPYSL3 RAB2B GFAP PPIAL4E RO60 HLA-A RAB6C RPL34 GSTM3 RPS3A MYH11 SHMT2 VIM CNDP2 SBDS CBX3 H2BC15 PAFAH1B2 RPSA CA3 RPS7 H3-5 GLRX FKBP4 CNN2 ALDOB CKB KDELR1 CLIP2 ARHGDIA GSTK1 TARDBP H2AX SLC25A28 GNAL CTSB CYFIP1 COX5B STMN2 CD9 CDK15 UQCRC2 SFPQ ARF5 RPL26L1 CLTCL1 FUS COL4A2 HMGB2 SERPINB9 UCHL1 TUBB4B CD14 PSMD3 HNRNPA1L2 ANP32A HBD TPM2 S100A6 SLC25A6 RBMXL3 MTURN EIF4A1 RPL30 CDK18 VAMP3 ILF2 DENR ATP5F1A PEDS1-UBE2V1 GSTM2 RALY RPL27A SEPTIN11 SEC31A PFDN5 DARS1 H2BC3 CLU RPS27L EEF2 GBE1 PTMA ALDH1A1 RALB AHNAK PGAM2 PRXL2A TMED10 RANBP1 CLIC4 DDX39B PPA1 ERLIN1 LAMP1 SEPTIN5 RHOA CDK5 COPG1 INA TMSB4X SETSIP FHL1 ILF3 DEFA1 PRKCSH HADHB GDI1 ATP5ME PGM3 MT-CO2 DDAH2 FKBP5 IMMT APOC1 VDAC3 EMILIN1 CTNNB1 AK3 PCMT1 PRMT8 GSPT1 RAD23A HNRNPA0 MYH9 ATP2B2 CAV1 COX6C HSPA4 PPIAL4C C1QBP SH3BGRL3 NHERF1 GYG1 ATP5F1C H2BC5 DPYSL5 KARS1 MYL6 RAB11A HNRNPA3 RAN ATP6V1H RPS17 NPEPPS RHEB PFN2 ETFB RPL17-C18orf32 PKIB GSN DNM2 FGB TXNL1 SLC25A3 ATP5PO DSTN LMAN2 APOC3 TWF2 APEX1 DBI UQCRC1 SLC25A12 QDPR APOA4 AGRN LAMTOR1 ITGB1 NUCKS1 MGST1 TUBB3 YBX1 CLTB MAPK3 CA2 CHMP4B RAB10 CALM3 EWSR1 PPBP PPIAL4D FKBP1A CYRIB ORM2 HMGA1 TPD52L2 EEF1D S100B FABP3 SCP2 TLN1 PPP3CA PPP1CC LCP1 PTMS AQP1 RPN1 EIF5AL1 LRPAP1 HM13 HINT1 NEFM TPT1 CYB5R3 C5 TUBA3E TCP1 PPP1CA ADD1 RAB3C PYGM MT1G EFTUD2 RPS27 CHCHD3 DEFA3 MTPN AFG3L2 SERPINB6 GLOD4 FIGNL1 CAPG APOD TUBA1A NME1-NME2 HSPA12A PRDX1 ATP5MG KIF5B ARPC1A PTRHD1 ATP5F1D AIFM1 RAB7A HNRNPCL4 CAT ITIH4 RPL11 NSF SEC61A2 USO1 SRP14 RAC2 DNM1 TUBA8 S100A10 ANXA4 HADHA BASP1 FDPS TMX1 HMGB1 RIDA PFDN4 CKM GNG7 PACSIN1 PHPT1 CTBP1 PDHA1 PPP3CB ASRGL1 H3-3B UBE2V2 CDC37 VPS29 NEFH GRHPR UBQLN2 ACAA2 AGFG1 C1QC HSD17B10 S100A4 PGM2 VAT1 CUTA SYNGR1 RAB15 AHSA1 PRDX2 ITPA GATM SAR1B DDT SACM1L ENOPH1 FBXO2 CAPS ANXA1 CYCS PFN1 SERPINB1 GNA11 SCARB2 ATP4A UQCR10 NDUFA11 ALOX5AP DDX19A ATP1A4 U2AF1L4 SNCG IPO5 HSPE1-MOB4 GPD1L FH DES PPIA CTBP2 RAP1A TF AHCY RAB14 SLC25A22 COX7A2 ERH RPL23A CALD1 TRMT2A RPL24 AP2B1 TYMP ATP1B1 AARS1 C4BPA RAP2A TUBB4A PGK2 AKR1A1 NES TAGLN2 ACOT13 HNRNPC UQCRH PCBP4 RBM39 KPNB1 ACO2 EIF4E RPS3 ATP5PD CALM2 PRKAR2A COL6A2 NID2 PDAP1 ATIC RSU1 AHSG EEF1A2 GNAT3 S100A13 COL5A1 SLC3A2 RAC3 IMPDH2 NUCLEOLIN CEND1 KTN1 PABPC1 PYGB COL1A1 CRKL TPM1 FLOT1 TBCA GBP1 SLC1A2 SPCS2 GNAT2 ACAT1 LAP3 GNAO1 DUSP3 PPP2R1A POSTN TAF15 ERP44 FKBP2 MT3 DCTN2 CCT5 SPTB NPM1 PTPA TXNRD1 PA2G4 EEF1E1 COPA FLNB SET SPTAN1 PRDX5 COX5A RAB6A TKT AFM EIF4H RHOG DNAJA1 SRP9 FN1 HBG1 NDUFB3 CAST HBA1 PPP2CA APOA1 NEDD8 CORO1B SOD1 HPCAL4 USP5 RPN2 ATP1A1 TMED2 KHSRP SOD2 COX7C S100A9 PYGL PLG FABP5 ACTR2 TUBA1B TMPO VAPB H3-3A AFG2A PPIAL4A SYNCRIP GPD2 ATP5MC3 DYNLRB2 C4B NDUFS1 CCT3 ATP5MC2 ATP2A3 PGAM1 ANXA7 HAGH REXO2 CCT6A STX1A VSNL1 CAPZA1 CDK9 SUB1 H2AC4 DYNLRB1 ACTA1 H2AC14 A1BG HNMT RNH1 CRYAB ATP1B2 EPB41 RAB8B SH3BGRL BCAN RACK1 CALM1 SUCLG1 RUFY3 CDK17 AK5 PCCB PPP2CB H2BC21 IPO7 ACP1 EEA1 HNRNPL CFH MACF1 PRDX6 PLCD1 ATP6V1A RPS8 DDTL ATOX1 PAICS SARNP RAB8A CSTB PFKM ORM1 CHMP1A YWHAZ ADD3 XRCC5 FGA YWHAE RDX IQGAP2 TUBAL3 CALR GLUL RTRAF HMGN1 SEPTIN9 MAPRE1 ARL3 TGM2 LRPPRC IDH3A CD81 SH3GL1 DNAJA2 RHOJ PEBP1 HSPB1 DDX5 ACTR1B SAR1A ARPC3 CISD1 ANP32E HACD2 GNAI2 HPCAL1 DDX39A ETFA ENO3 CLIC1 HIBADH ANKFY1 EIF2S3B CTNNA1 FAU YARS1 PZP ANXA3 AP1B1 MTHFD1 AK2 SIRPB1 NARS1 COL1A2 LUM RAP2C HNRNPCL3 H1-0 HSPA9 RPL8 CCDC124 FKBP3 MGST3 HACD3 RTCB CLTA KATNAL2 ARHGDIB UBA6 NQO1 HSPA2 CIRBP RPL32 SYN1 RPL13A SERPINA1 HSPA5 NDUFS3 S100A11 GNB3 LANCL2 TALDO1 MAP1A PSMD11 TPM4 PDHB FLNC TUBA4A PEPD AKR7L SRSF1 HEPACAM CA1 RAB23 RAB39A HLA-C ATP2A2 SNRPA ANXA2 FLNA SRI MXRA7 H1-2 YKT6 ANXA11 OPCML PSME2 CDK14 H2AZ2 HPRT1 CDK4 RAB18 PRNP WDR1 HNRNPCL2 DLD RPS9 IGL OXCT1 TGFBI ATP6V1C1 STIP1 HNRNPA1 BSG ALAD PTGR1 RPS13 MT1A SCRN1 AP2M1 HSP90AB1 RAB35 ALDH7A1 SRSF3 LGALS3BP SRSF5 PPIB GSTP1 GOT1 RAB5A MAP2 BANF1 U2AF1 CDK2 CDS2 HPX LETM1 BCAP31 PSMD1 ALCAM SPECC1L SLC25A5 RBBP4 GLUD2 RPL13 TXN AZGP1 DYNC1LI2 C11orf58 SAE1 SEC14L2 UFM1 LGALS1 CORO1A GSTM4 ATP12A TAGLN KRAS SUMO4 HDGF NNT SLC1A3 AQP4 PDIA4 GMFB ACTR3 PRMT1 DYNC1I2 LMNB1 POTEF RRBP1 GNB1 YWHAQ RAB1B HNRNPCL1 F2 TUFM CCDC90B MARCKSL1 DCN EIF4G1 UBC H2BC11 NUDC WARS1 RPL7A DYNLL1 SERPINC1 SLC25A1 SRSF7 RPL35 PLIN3 COL3A1 COX4I1 RPL27 CFB SFXN1 CAPZA2 TBCB PSMC1 RPL19 RPS4Y2 APMAP ACTN3 ATP6V0D1 AKR7A2 CNP SYNGR2 RPL29 PLPP3 FGG PSME1 NNMT UBE2NL JCHAIN CAPN1 ESD AK4 RBP1 EFHD2 DLST GNG2 CMBL VDAC1 SLC4A4 CST3 H2AC21 PABPC3 LAMTOR2 TUBB GNAT1 MT1H H2BC9 AHCYL2 FABP7 MOGS TMSB10 STOM TPM3 AP2A2 PON1 KHDRBS2 HK1 PTGES3 RPL18A SIRPA MOG HSPA6 POTEE PRDX3 H2AC7 ARF4 TOMM20 SNRPD2 RPL4 CCT8 ATP6V1B2 HADH RPS20 EIF2S3 MACROH2A1 CALU RPL31 HMGN4 PEA15 ALDH5A1 FAHD1 RPS14 CBR1 SEPTIN14 RBMXL1 HPR TOMM70 FBN1 EEF1A1 RPL9 SELENBP1 VAPA SEPTIN3 CAPN2 NPTN GNG12 PRKCA G3BP1 EPRS1 SPP1 YBX2 AK1 EPB41L2 ATP6V1G1 WDR11 COPS4 MYL12B CRIP2 MAPRE3 SUMO3 ST13 DPYSL4 RAB22A ACTBL2 EHD1 SND1 AGT HNRNPDL LARS1 TIMM13 GAPDH NAMPT SURF4 ATP5PB SH3GL2 VCP ATP6V1E2 GET3 HNRNPH3 NDUFV2 MYL6B UBB H2BC12L GNAI1 RAC1 PTBP1 HSD17B12 MARCKS PABPC4 DNM3 HSD17B4 TPPP SNRPE SPTBN1 ANK1 ADH5 TXNDC5 GPI DPYSL2 EPB41L3 RAD23B VTN BLVRB HNRNPH2 HEBP1 YWHAB LASP1 RBMXL2 PSMC2 S100A12 GPM6A MIF ITIH1 EEF1G GLS CAP1 AP2A1 ALDOA ALDH1L1 RPS5 IQGAP1 S100A16 PGK1 CS ABHD10 PSMB7 EIF1AX TUBB2B BGN RPL35A RPL38 SERPING1 IMPA1 H1-5 MYH14 EPHX1 DLAT CFL1 PSMA1 BLVRA YWHAH NDRG2 PTPRZ1 HSPA1A SEPTIN7 MLEC PDCD6IP CALML3 PSAT1 MAP1B H2AJ PSMA7 SLC9B2 RANBP6 PTBP3 ARPC1B ALDH9A1 A2M ACTG1 RAB5B H2AC20 PKLR UBA1 ITIH2 BIN1 ZNF648 HSPG2 CSRP1 CDK13 NAXE CFL2 ALYREF CTNNA2 H2BC12 RPL21 MT1X LTF FLOT2 PABPC1L LPP ASPH NME1 ASS1 ALDH4A1 TNC PHB1 CNN3 PGM1 HSP90B1 SLC25A31 RPS16 HNRNPA2B1 SYN2 PPP5C PAK2 PSMD2 PLP1 DAD1 TPI1 KPNA4 MAP4 LGALSL CTTN OLA1 P4HB COX6B1 APOB SEPTIN8 AKR1B1 SH3GLB1 SIRT2 RPLP1 ENPP6 SPTBN2 U2AF2 RPS19 CRMP1 TNPO2 EIF3J RUVBL2 F13A1 S100A8 GPS1 LDHB LDHC GCA GSTO1 OXSR1 LAMC1 ENSA TMEM205 RPL18 NT5E SF3B2 HKDC1 GANAB CAPZB PLP2 GNB2 RAB3B NASP EIF3H HNRNPK COL6A1 MAPT NEDD8-MDP1 THY1 FGF1 VDAC2 H2BC17 DDOST RPS27A ATP5MC1 CHMP2A PGM2L1 PURA CD44 TNR DCLK1 NDUFB11 EPPK1 HSPA1B RARS1 RPA1 STRAP CD47 SERBP1 ELOB SLC25A11 TAGLN3 ANK2 LMAN1 WASL FASN NAP1L1 ELAVL1 VCAN SERPINF1 RHOQ EIF5A H2AC1 KDELR2 H2BC1 PNP GATD3 KNG1 ATP1A3 PGAM4 SUCLA2 CCT6B RAB11B SF3B1 ATP2B1 NCEH1 PFKP CNTN1 RPL3 B2M H1-4 GLTP PKM TUBB8 MVP RTN3 ATP5MK PODXL HIP1 ACTN4 RAP1B GNAQ TMT1A GSTM5 DBNL CYB5B NEFL PSMC6 CP RPS2 CANX ZYX RPL28 GSS DYNLL2 RAB1A H2AC12 HMGN2 H1-10 GMFG ACTG2 SSBP1 HNRNPU ISOC1 HBE1 FSCN1 HNRNPUL2 SERPINA2 ENO1 SERPINA3 PRKACA MATR3 GLO1 ARF3 COPZ1 TPPP3 AHCYL1 NUTF2 CLTC RPL5 NAPA GLUD1 RAB31 CADM2 SSR1 CORO1C H1-3 FIS1 PALM RPS6 MSN CAMK2D COX8A CAND1 SFN YBX3 CKMT1B DNM1L SLC25A18 ARPC5 GBP3 MT2A KPNA3 CDK1 CAMK2A CBR3 SEC23A RPL6 ACTN1 RNPEP UBA52 COPB2 HBA2 MYL12A HYOU1 MDH1 FARSB CKMT1A COPS6 PGD CYFIP2 TUBB2A RTN1 H2AC18 GNAI3 GPNMB NAPG RALA SLC4A1 RPL17 EPB41L1 CRABP1 PSMC4 CTSG HNRNPF DDAH1 PFKL SH3GLB2 C9 PGLS DNAJB11 RUVBL1 ACTA2 GNAS VCL GAP43 GALK1 ECH1 ERP29 SLC16A1 NCAM1 ARF6 ACTR1A SEC22B AP2S1 H2BC18 CAPNS1 SKP1 GSTZ1 RTN4 COL6A3 UQCRHL CRK SEC61B COPB1 APOE LDHA

Column: 11060_2025_5151_MOESM1_ESM.xlsx-S_Table_15-Unnamed_3
Genes (1070): NDUFV2 CLTA ATP2B1 FARSA CAND1 FGG ARPC2 RBBP4 HNMT CD44 CAPS LAMTOR1 PRKAR2A NNMT SYNCRIP NAP1L1 SF3B1 RPS3A FN1 LANCL1 PSMA1 BZW1 SNX3 SRSF1 NACA DYNLL1 SHMT2 TUBB NAP1L4 GAPDH NDUFS4 RAN RPL11 SSR1 DSTN NQO1 STX1A ESD COXFA4 PACSIN2 DPP3 THY1 ANXA1 RAB8B TUBB4B EPRS1 RPN2 COTL1 HYOU1 F13A1 PPBP RAD23B AHSA1 SKP1 TGFBI ADD1 RPL34 ABHD10 HNRNPM COX7A2 RPL24 SLC25A5 PTRHD1 RPS23 ERP44 S100A9 ARHGDIB UGGT1 DNM2 PDCD6IP PSME2 B2M PARK7 SLC4A1 ITGB1 ACTR2 APRT ANXA5 CYCS PSMD11 CRKL ACADVL UQCRC2 HSPA12A ACO2 ATP2A2 YWHAE PSMC3 MT-CO2 FBN1 ERP29 CBX3 RPL22 NEFM CHMP2A SEC61B LGALS3BP WDR1 GSN ERH DLAT RPL23A MDH1 BLVRB PCCB TIMM9 VPS29 CALR CAPN1 CORO1B KNG1 AK3 CAMK2A EZR RTN1 ATP5F1D SNCA ALDOA ATP5PF EIF4G1 LMAN1 NDUFS3 APOE TXNDC5 PPA2 TOMM20 ARHGAP1 YBX1 RPL35 APOA4 DYNLL2 GBE1 ATP5MG AHCYL2 STRAP PSMB7 RHEB LRP1 CSTB MAP1B CTSD G3BP1 RAB7A SH3BGRL PAFAH1B2 RAB35 AHNAK LRPPRC COL6A1 BANF1 ERO1A ARPC1A ILF3 RPL31 HPX ATP1A3 GLO1 MACROH2A1 GNAS CD9 NDUFA11 COPA RNH1 UBQLN2 UCHL1 GPS1 LSAMP TPT1 PSMB6 RALB VAPA PPA1 TTR ZNF648 EIF2S1 FGF1 GAA UBE2V1 BCAP31 PGM2L1 HMGN1 OGDH NUDC SLC25A6 HBE1 OLA1 ALCAM HSD17B4 PSMD14 BCAN YWHAH MSN P4HB ACAA2 DPYSL3 ACTN1 RTRAF ATP6V1A AFG3L2 EIF3J GRHPR COX7C CAST CD99 CCDC124 FDPS AKR1A1 ETFB NARS1 RPL28 CCT8 OXCT1 PALM STX1B VAT1 ATP5F1A PRNP PTMA LPP CA2 SLC4A4 C1QC FAU AP2B1 ACAT1 POSTN ATP6V0D1 GC HSPE1 CST3 ACTR3 RAB1B GYG1 RPL27 PTMS TGM2 HNRNPA0 TAGLN PICALM ETFA USP5 RALA HSD17B12 PRDX1 RPL5 RPL12 ALDH6A1 COPS4 DPYSL2 HP SNCB RPA1 ITIH2 PSMC4 ISOC1 HBD ANK2 NSF PFKP GPM6A PAFAH1B1 ARF4 GLRX FLOT2 VCL BSG ECH1 CRABP1 NID2 CSRP1 PLPP3 CFH PA2G4 HEBP1 ENPP6 FABP7 RPL9 ARF5 PSME1 TAGLN3 HAGH ITIH1 IGL LAMC1 S100A6 UQCR10 H1-5 PARP1 SRP14 PNP MAPRE1 APOA2 AP2M1 VPS35 DYNC1LI2 DNAJA1 ATOX1 HM13 AIFM1 MAP4 SH3BGRL3 DYNC1I2 DNM1L DNAJA2 SERPINH1 AGRN TPD52L2 RDX CYB5R3 ANXA6 F2 GOT2 RALY SEPTIN6 ANXA4 SEC61G DYNLRB1 CALD1 CORO1C CLIP2 PRDX2 NDRG1 IVD RPS5 TXNL1 CD81 STOM LUM ADPRS GFAP TMPO GSTM3 ENOPH1 ILF2 TXN HNRNPU NEFL DHX9 SLC25A1 CAV1 PSMC1 HBA1 AKR1B1 HNRNPC PGM1 AGFG1 NES SFN PHGDH PRDX6 PSMA7 CCT3 APMAP SRI SERBP1 RPS25 AP2A1 HADHB MAPT NONO ALDH9A1 TRIM33 PURA HPRT1 ENSA HSPA5 TMEM205 NUCKS1 UQCRC1 CAPZA2 CCT5 MBP PHB1 HACD3 PGM2 SURF4 ENO1 H1-10 AP2S1 CP CORO1A RPL14 RBP1 AQP1 RPL30 HSPA9 COX6B1 REXO2 PGLS ANP32E DDOST GANAB EPB41L3 NME1 PGAM1 EFHD2 NDUFB3 LAP3 ITIH4 SACM1L MAT2A PDIA3 CUTA FH FKBP5 CYRIB MT2A GLUL PTBP1 RPLP1 WARS1 MAOB RPL18 ALDH7A1 SYNGR1 PTPRZ1 AARS1 H1-0 PDAP1 RPS7 C3 DLST ATIC ALDOC TNR DAD1 ATP1A2 MTPN ATP6V1C1 NCEH1 OTUB1 DDX17 SERPING1 SOD1 PTGR1 MLEC CRMP1 CAPZA1 AK4 HDGF SPTBN1 COPG1 PPIB ELOB ACP1 YWHAB LMAN2 BIN1 FLNB GSPT1 SPCS2 RACK1 PSMC2 TWF2 HMGN2 LMNA KARS1 APOC1 COL4A1 FSCN1 PSMC6 RSU1 HNRNPA1 TUBB3 UBE2L3 S100A4 SLC1A2 HSPA8 PCBP2 GALK1 ANXA11 PRKCA PLIN3 CEND1 DPYSL5 DCTN2 RPL27A LDHB COX8A RAC1 ANXA3 CDC42 NSFL1C IDH1 PEA15 IQGAP2 PYGL HNRNPR ACOT13 PYGB TCP1 YWHAQ FGA ALAD BLVRA NT5E AGT COX5B COPB1 GNB2 PSMD2 RPS13 BASP1 ZYX GLOD4 C5 TMT1A CAMK2D RPL8 PLP1 DCLK1 HMGA1 FABP3 RTN4 SUB1 LAMTOR2 RAB23 FAHD1 REEP5 ERLIN2 ABAT COPB2 CCT7 GSTP1 GDI2 COL3A1 TUBB4A NDUFV1 RPL38 COL1A2 CRYAB IDH2 ATP6V1H PPIF MAP1A ATP6V1B2 FLNC XRCC5 NAMPT HBB RUVBL2 IMPA1 IGLL5 PFN2 HNRNPL CSRP2 DDAH2 SRSF5 LARS1 CFL1 COX6C SRSF7 PPP2CA RPSA RAB6B LETM1 HSP90AA1 YKT6 A2M ACLY RHOC SCP2 MOGS PPP2R2A AKAP12 VIM ARPC3 PFKM ATP6V1D LRPAP1 ATP1A1 ANP32A VTN IPO7 PFN1 PGM3 LASP1 GSS S100A1 MAP2 TLN1 RPS19 ARF6 GNB1 GAP43 HNRNPF QKI CYB5B CANX GCA STIP1 UBA6 PAFAH1B3 HNRNPA3 PHPT1 SLC25A12 TPI1 SEPTIN5 SUCLA2 CA1 MAPK3 MGST3 PPP2R1A CMBL CCT6A S100A12 TPM4 AQP4 TKT NAXE ASS1 HNRNPA2B1 RPS3 MAPK1 ARPC1B SNCG LDHA BDH2 CADM2 MOG RPL6 CALU RPS4X SRP9 RNPEP TXNRD1 SEPTIN8 NNT PDIA4 ARHGDIA TMX1 UGP2 PSMD1 CNTN1 MATR3 HEPACAM LMNB1 BGN PCBP1 FKBP2 IQGAP1 GNG7 CCT2 CBR1 SNRPD2 ATP1B2 PRKCSH RPS14 RPLP0 SERPINC1 HMGN4 PACSIN1 VAPB APOB ENO2 SERPIND1 LGALSL S100A10 CIRBP DNAJB11 DBNL GNG12 EMILIN1 RAB10 PLG TFG SDHA CPNE3 USO1 SEC14L2 TBCA SLC25A11 SEC31A ASPH DLD SERPINA1 COL1A1 RUVBL1 TPPP3 FKBP3 PSMD3 HK1 PLEC ORM1 RAB18 PLS3 H1-4 CDC37 PLCD1 IPO5 APEH GNAO1 PSMA5 GATM GPD1L RPL4 CLTB IDH3A RPL10A RAB31 GNAI2 LANCL2 SEPTIN9 FLNA GSTM2 SERPINB6 PFDN4 RARS1 ANXA2 GOT1 PRKDC DPYSL4 NAPG H4C1 AHSG PGRMC1 LMNB2 GLS RPL19 S100A13 RPS16 S100A8 EEA1 ANKFY1 SND1 NDUFB11 SNRPE ALDH2 CDC42EP4 HNRNPH3 AHCY DBI HINT1 DYNC1H1 SARNP UQCRB DUSP3 TUBA4A APEX1 SLC25A3 TRMT2A RUFY3 XRCC6 AZGP1 VSNL1 PODXL AFM FARSB A1BG CHI3L1 WASL GNG2 TMED10 MIF CTSG CDS2 SERPINA3 RPS2 ATP5MK ADH5 DARS1 RAB5C MYH14 HIBADH MYH9 ALDH1A1 S100B CRIP2 IMPDH2 VCP STMN1 HNRNPD TPM1 LAMP1 RCN1 RPS6 PLP2 HNRNPK EIF4A1 RAB1A C1QBP ATP5PB TIMM13 HBA2 GATD3 PAICS SFXN1 VDAC2 SERPINF1 COPS6 RAB14 CKAP4 PDHB RBMX ATP6V1E1 PRDX4 COL6A3 LRRC47 AP2A2 GBP1 FIS1 HADHA RPS18 UFM1 NAPA SIRT2 CS SEPTIN11 ALOX5AP COL6A2 MYH10 ALDH5A1 CNDP2 CCT4 SFPQ GLTP ALDH1L1 QDPR GPX1 CRYZ KRAS NUCLEOLIN SSBP1 RPL35A RRBP1 NPEPPS HSPB1 ALYREF CLIC4 RPS8 GLUD1 SLC1A3 MDH2 NUTF2 KTN1 TUBB2A CCDC90B STMN2 MARCKS MXRA7 PRDX5 TNC CTSB RPS11 GSTO1 ATP5F1C ALDH4A1 RAB2A NCAM1 ATP2B4 EIF4H PGD ATP5ME RBM39 RPS20 LCP1 TALDO1 EPB41L2 RPL7 MGST1 TPPP ACTN4 MARCKSL1 S100A11 AK1 ARPC5 G6PD VDAC3 SSB S100A16 CTTN HSPA4 EFEMP1 FHL1 LGALS1 PDHA1 UBA1 PPP5C CLTC FKBP4 IMMT ATP5PO H1-2 HSPG2 EEF1D MTHFD1 SLC16A1 HADH RPN1 CLIC1 MVP ADD3 HSP90AB1 DENR NHERF1 VDAC1 KATNAL2 PHB2 PEBP1 H1-3 CA3 EWSR1 RIDA DDAH1 PCMT1 CRK RPL18A CNN3 HLA-A TMED2 COX5A YWHAZ APOD PRDX3 PSMA6 CISD1 FLOT1 MPO FBXO2 HSP90B1 ANXA7 WDR11 ACTR1A NPM1 ITPA LUC7L2 ATP5F1B CNP ATP1B1 PAK2 PEPD SUMO2 SCRN1 PDIA6 NDUFS1 CRYL1 SERPINB9 KPNB1 LGALS3 NDUFA2 ELAVL1 LTF SERPINB1 CD47 TSG101 KHDRBS3 CKAP5 SLC25A4 LTA4H ARL3 EEF1G ANK1 FGB SYN1 KHSRP EEF2 COX4I1 OXSR1 SAE1 SIRPA CAT COMT RPL23 CD14 INA SYN2 VCAN TPM3 SEC22B HPCAL1 HLA-B SF3B2 CAPZB ASRGL1 TBCB RPL32 FASN GSTZ1 SPTAN1 HSD17B10 EIF4E MTURN RTCB RANBP1 CAP1 APOA1 EIF3H HIP1 KIF5B PFKL RPL21 TRIM28 SELENBP1 SUCLG1 STXBP1 NEFH DECR1 SNRPA SLC3A2 NASP TUBB2B AK2 AKR7A2 GPI RTN3 TUFM OCIAD1 NDRG2 CFB TYMP TAGLN2 C4BPA PTGES3 COL4A2 ATP5PD YWHAG PSAT1 APOC3 TF PRXL2A CTNNB1 FABP5 TMEM109 CAPNS1 TOMM70 PPIA RPL13 DNM1 PGK1 HMGB2 HSPD1 EPHX1 MANF RPL29 CAPG CLTCL1 GPNMB CAPN2 RPL7A SOD2 CLU PSAP DCN CKB SEC23A SLC25A28 H2AX MYL6 COPZ1 CHMP4B HACD2 SBDS HNRNPH1 SYNGR2 GSTK1 SEPTIN7 RPLP2 C9 MT3 PKM RO60 CD59 RPL3 GPD2 CHCHD3 CFL2 AHCYL1 U2AF2 HP1BP3 GDI1

Column: 11060_2025_5151_MOESM1_ESM.xlsx-S_Table_16-S_Table_16_Summary_of_protein_group_collapsing_to_unique_gene_symbols_for_WHO_Grade_3
Genes (1403): RTRAF GNAI2 H2BC1 CST3 DNAJA2 LAMC1 ARPC2 ACLY GNAQ PCBP3 CTSD ERP44 RPL13A EIF3J HSPD1 GLUD2 APOA4 NID2 GNG2 MVP SNRPE ARF6 UBE2N AK5 ANP32B APOD SEC61A2 NDRG2 MDH1 RBMXL2 KHDRBS1 GSTM1 LDHA ANK2 SEPTIN14 SUMO2 PPP2CA SERPIND1 DCN IMPDH2 TAGLN3 ARF3 CALML3 UCHL1 GSTM2 RAB11B DLAT ALDH9A1 RPL38 ITIH4 ANXA11 SSR1 SPTB GNB1 NDUFS1 TPM1 SERPINF1 PHGDH SLC1A6 USP5 TMSB10 NDUFA2 EEF2 PGD EEF1A2 H2AJ LMNA FGB NEDD8-MDP1 ARPC1A SIRT2 ACTG1 ATP1A1 RAP2A OGDH PTBP3 RAD23A DCTN2 EEF1E1 SEPTIN9 RPS6 CYB5B CDK18 AHSA1 ACTR1B NCEH1 EHD3 RAB14 RPL27 CRIP2 SERPINC1 AK2 HNRNPCL4 KHSRP PSME1 PSMC3 CCT4 RAB3D ATP5F1C EHD2 DPYSL5 RAB23 ALDH1L1 IPO5 TUBA1A ALDH2 HNRNPA0 RPS14 DDX17 RPL26 MT1H ATP2A1 CLTA CLU GPS1 NQO1 LRPPRC RPS26 ACTA2 HLA-A CDK12 SIRPB1 CKB SPP1 SYT1 AP2A1 ADPRS MYH14 PDCD6IP SUCLA2 PGAM2 OPCML PPP2R1A HSPA5 PA2G4 GSTK1 LRRC47 GLOD4 ASS1 PSMA8 DEFA1 CYCS PPP3CA NME1-NME2 C4BPA POTEF BIN1 SDHA SSBP1 GSS CTBP1 FARSA RPS4X CAMK2D ATP6V1E1 CCDC90B MAPT ALCAM STX1A NAMPT DPYSL3 HADHB UBA52 FIGNL1 NNMT CTSG PRDX2 PKLR CAPN2 STMN1 ATP1A2 RAB11A CCT2 ARF4 TOMM70 LAMP1 CAT OTUB1 PYGL HSD17B12 ATP2B1 GBE1 ORM1 APEX1 RUVBL1 ASRGL1 SH3GLB1 EIF4A1 RPL26L1 CSRP2 OLA1 TGFBI TXNL1 ENPP6 VPS35 MAP1B SERBP1 BLVRA CKAP4 GPI CTNNB1 ATP1A3 DDX19B PCBP4 PYGB CTNNA1 NONO UBA6 C9 KTN1 PPIAL4A ATP2B2 NUCLEOLIN ILF2 PAFAH1B2 APMAP ERO1A VAT1 A1BG RPL7A YBX3 AP2B1 GBP3 PLP1 HBE1 DBI DYNLRB2 DNM1L GNB3 SLC25A22 YBX1 IMMT GCA RPLP1 EFHD2 YKT6 ANP32A ATP6V1C1 GNAO1 SF3B1 HAGH APOC1 ATP6V1H H1-10 SUCLG1 RAB35 CORO1C CBR3 RPL23A RPS4Y2 DDTL FSCN1 SERPING1 ATP5PF ARF1 TPD52L2 CAPZA1 HEPACAM G3BP1 QKI H2BC12 PCMT1 F2 MACROH2A1 WDR11 PRDX4 AKR1A1 CA3 MAOA HADHA PODXL VCAN RPL21 ATP5F1D SLC25A1 CNN3 TIMM9 RHOG F13A1 IGLL5 SYNGR1 KHDRBS3 TPT1 RPL13 SPCS2 MT1G FKBP2 HNMT CADM2 FASN RPL3 IDH1 PPP2R2A PACSIN1 MAOB RPS23 HNRNPH1 NASP UBE2V2 FAHD1 RPL31 SF3B2 ATP1A4 ANXA3 C3 HMGB1 HADH TUBB8 MDH2 RPL19 TXNRD1 MARCKS UBQLN2 CHCHD3 DYNC1H1 A2M ATP1B1 SET UQCRC2 DYNC1LI2 MAP4 SRSF5 CALM3 PPP3CB CCT5 TXN RPL8 GAPDH ACTN4 SETSIP CLTCL1 RALY PSMC4 PRDX5 PRXL2A NME2 SLC25A28 POTEE LSAMP RPS27 GNAL ATP12A UQCRHL COX8A JCHAIN SYT2 TPPP3 UQCRH HACD2 GLO1 SLC25A12 GATM H2BC11 MGST3 AP2A2 EPHX1 ERH YWHAH S100A10 LGALSL FKBP4 CYFIP1 ARHGDIB PRKDC H2BC17 EPRS1 PPIAL4D REXO2 RAB6B CAPN1 HEBP1 GLTP S100A1 RPS2 SAR1A SLC25A5 SPTBN1 RHOQ ALDOC ARL3 HNRNPH2 NDRG1 MAPK1 UBC CFB U2AF1 RBP1 SH3BGRL3 TRIM28 EIF5AL1 RAP1B LASP1 TKT COL6A1 SFXN1 TUBB3 PLEC HSD17B10 RANBP1 WDR1 ARHGDIA PSMD14 H2AC18 ACP1 BCAP31 RPS27L NDUFV2 LGALS3 COPG1 PABPC1L TNPO2 AQP1 BLVRB NCAM1 ALDOA EIF2S3B CAPZA2 NEFL PSMD11 ACO2 COL6A3 CDK4 HNRNPA2B1 TUFM RAB31 ATP5MK RCN1 PTRHD1 CD47 VIM HNRNPA1L2 PLPP3 SELENBP1 STXBP1 OXSR1 CP GMFB CRMP1 ATP6V1A RPL30 RPL29 KRAS AIFM1 RPS3A NSFL1C TMPO GMFG FUS KARS1 DNM3 RPL27A TARDBP KIF5B CD99 P4HB SND1 GATD3 PAK2 H2BC3 YWHAB FBN1 SEPTIN5 TXNDC5 UBE2NL PKIB S100A16 COPA ACTR2 COPB2 HINT1 TMX1 CNDP2 PSMC5 GNAT3 STX1B PEPD GFAP ACAT1 BANF1 ATP4A ETFB RO60 CISD1 TFG SERPINB9 HMGN1 CAP1 GALK1 SLC25A3 ANP32E HDGF HSPE1-MOB4 PRMT1 U2AF2 AHNAK MAPRE3 PDIA4 RAB10 RAP1A ALYREF TPM2 ACTB VDAC1 MAPRE1 LRPAP1 VAPB COTL1 ENOPH1 ACTR1A STRAP COL1A2 FHL1 PURA ANXA7 RPS18 PPA2 HPCAL1 H2AC20 DPYSL2 MYH11 RPSA NAP1L1 DDX39A AHCYL2 HSPA9 SCP2 ARF5 FLNB RPL12 ATP6V1D FIS1 TNR TMT1A C1QBP MT1X EPPK1 GDI1 EIF4G1 ARPC5 TALDO1 SPTBN2 DHX9 RPS19 PPP1CA EPB41L2 CDK15 SEC14L2 SHMT2 COL4A2 GNB2 XRCC5 LAP3 PPBP USO1 SLC16A1 CCT6B DECR1 ECH1 SKP1 PICALM ALOX5AP MAPK3 H2BC12L KPNA3 S100A9 ASPH RPN1 IVD NSF MT3 YWHAQ BASP1 RAB2B PSMD1 WARS1 AP2S1 MGST1 PTPA LRP1 ERLIN1 PGM1 PPIAL4E CDK17 PGM2 APOB PSMC2 GNAI3 CD59 ACAA2 TUBB4A TMED10 PPIB CRK ENO3 SUMO3 S100A4 FABP3 AGFG1 KATNAL2 MYL6B H4C1 SEC61A1 LAMTOR2 AK1 CFL1 PFKP H2AC7 LAMTOR1 NUCKS1 ACTR3 PRKAR2A DDX19A EHD1 ERLIN2 GNAT1 NPTN CDK5 MYL6 LMNB1 PSAP CAND1 HNRNPU AKAP12 SLC4A1 CCT6A SFN ACTA1 H2AC4 NTM HSPA4 ATP5MC3 PRDX6 PABPC4 RPL32 H2BC9 CORO1B PHB2 H2AC14 RHEB PGAM4 HSPA2 CKAP5 RHOA MT2A PRKCA COPS6 CD9 RPL22 CCDC124 SRP9 EIF4H MT1A PCBP2 FABP7 SERPINA2 TUBB6 GDI2 UBE2V1 NNT CTSB COX6C HP1BP3 H3-5 CDC42EP4 PTMS HBD GBP1 FGA GAP43 PALM PEBP1 SH3GL1 H2AC25 FAU PFN2 SLC25A18 PPP1CC RAB1A ARPC4-TTLL3 RPL23 CLTB PSMD3 TSG101 ATP2A3 RIDA CTTN HNRNPCL3 ZNF648 SEPTIN8 SUMO4 GNAS EIF4E SIRPA HSPA6 SRP14 HNRNPF ILF3 DNM2 CALR CLTC LTA4H RNPEP SBDS MARCKSL1 DNAJA1 FKBP3 SCRN1 NT5E HSPA8 TUBA4A RBMXL1 C11orf58 VPS4A CCT3 SEPTIN6 SLC9B2 DUSP3 CPNE3 ALAD ATIC RTN3 TMSB4X VCL WASL GPM6A COPB1 TAGLN EEF1D HPCAL4 CAST RRBP1 EIF2S3 PLCD1 GLRX PCBP1 HNRNPCL1 B2M UBB TUBA8 RHOC HSPA1A HMGA1 DDX5 RSU1 SEC31A RPL7 ABAT ATP1B2 HSP90B1 MOG SRSF1 H2BC13 GSTO1 C5 OCIAD1 PGAM1 RAN H2AC6 PRPH CYRIB RPL18A SYN2 SNCA HACD3 RHOJ PSMA6 SNX3 THY1 PTPRZ1 SLC4A4 GNAI1 TPPP GSTM3 GPX1 TF RAC3 H1-4 HLA-C SERPINA3 RAB1B PSAT1 CALM1 ACTN1 DLST GRHPR KDELR2 PFKM MLEC FBXO2 CS MYH10 HNRNPR GSTP1 HMGN2 ALDH1A1 H3-3A PTBP1 VAMP2 NEDD8 KHDRBS2 NDUFB11 SURF4 H3-3B MBP BDH2 SEC23A RPS13 TUBB2A PKM LARS1 HNRNPDL ENO1 EIF5A EEF1G MIF ZYX HIBADH RAB39A EEA1 PARP1 PSMA1 MAT2A FARSB RAC2 ACTN2 H2AC12 IMPA1 ITIH1 ADD3 FKBP1A PRKACA SLC1A2 CLIP2 CANX DYNLL2 ATP5F1B AARS1 ATP5PD TNPO1 SSB PPA1 VSNL1 ACTBL2 HSP90AB1 HNRNPL GLUD1 S100A11 H2AC21 CD44 ATOX1 SRSF3 SLC3A2 CDK16 ATP5ME AFM SLC25A6 UQCRB MYL12B ENSA H2AZ2 CA1 VAPA CYFIP2 CALD1 AHCYL1 COX5A RPLP2 PSMB6 H1-6 PPP5C ACTG2 FGF1 CDK3 SAR1B CD14 GOT1 CAMK2A PSMA5 SEC22B HNRNPC APOA1 HKDC1 ATP2B4 CHMP2A PFKL HSD17B4 HSPE1 ALDOB ANXA2 RPS27A COX5B GSTZ1 GNG7 ABHD10 GNG12 S100B VCP CDK6 PAFAH1B3 PABPC1 HM13 HNRNPD MYL12A TTR COXFA4 PRNP RPL24 TMEM205 PTGES3 BGN RAB6A CLIC1 DARS1 MOGS CRYAB HK1 PACSIN2 LDHB ELAVL1 COX7A2 FLNA PGK1 PSMB7 MACF1 APEH AGT SOD2 H2AZ1 SH3GLB2 EWSR1 AKR7A2 IDH3A RAB5A DNM1 INA RTN4 UBA1 ATP6V1B2 CEND1 GNA11 STOM DDX39B UGGT1 PGM2L1 PABPC3 HBA2 H1-2 CDC37 TRMT2A PDHA1 ITPA S100A8 ATP5PO TMED2 RAB5B ARPC1B RAP2B FH PRDX1 SRI PDHB HYOU1 CIRBP EFTUD2 STMN2 CMBL RAP2C LUM PSME2 CAPZB DLD ESD HNRNPM PYGM LANCL2 RPS5 HLA-B DYNC1I2 ITIH2 VDAC2 RALA MYH9 RPA1 RPL17-C18orf32 TCP1 TAF15 ANXA1 C1QC NDUFS3 COL3A1 NDUFV1 NUTF2 DCLK1 SYNGR2 DEFA3 PRKCSH AFG3L2 TBCB HPR CRYL1 SLC25A31 PGK2 DPYSL4 HBB FLOT1 RAB8A HSPA1B GSTM5 SYN1 SNRPD2 COL11A1 RPLP0 ALDH7A1 TGM2 NDUFB3 RPL14 TOMM20 RTN1 GPD2 KRT84 RAB2A HSPA12A PLS3 RPS11 COX4I1 HP RAB3C RAD23B DDOST TPI1 IQGAP1 RPL35A FN1 H2BC21 DDT NHERF1 CLIC4 RACK1 QDPR FKBP5 BSG CAV1 TIMM13 BZW1 PPIA DYNLL1 ATP6V0D1 PSMC6 RBBP4 H1-5 SERPINA1 CCT8 TUBB2B RPS8 ERP29 CBR1 SNRPA HNRNPCL2 PGLS NES LCP1 PDIA3 SNCB COPS4 NEFH IDH2 MPO AQP4 TNC UBE2L3 FABP5 RAB5C PSMA7 RAB8B FGG H2BC18 PDIA6 EEF1A1 TUBA1B CSRP1 ANXA4 HBG1 ADH5 DENR H2AC11 ACADVL HPX SEPTIN11 MAP1A ATP2B3 NDUFS4 PRMT8 ACTC1 NACA LTF RPS4Y1 H1-0 AP1B1 ATP2A2 MTHFD1 UQCRC1 EZR RPL17 EFEMP1 CDK9 YWHAE REEP5 MT-CO2 DYNLRB1 ATP6V1G1 SFPQ VDAC3 SLC25A4 CAPNS1 HBA1 EIF3H SUB1 YWHAZ GNAT2 CRYZ ANXA6 ENO2 XRCC6 GC SPTAN1 NME1 GYG1 TMEM109 CHI3L1 TLN1 LMAN2 UGP2 CCT7 AK3 CNP PFN1 CSTB PRKACB SLC25A11 RAB15 PRDX3 HBG2 SEC61G SPECC1L ORM2 HNRNPK UQCR10 GPD1L ANKFY1 S100A13 ANXA5 DSTN TUBB GANAB EIF2S1 MTURN RPL9 ANK1 NAPA AHCY CUTA CHMP4B BCAN H2BC14 RAB6C GSN SACM1L RANBP6 STIP1 RBMX AGRN ATP5MC2 RTCB AFG2A AZGP1 FLOT2 ARPC4 MATR3 HPRT1 EPB41 ADD1 OXCT1 GLS APOE TPM4 VTN PAICS RPL4 YBX2 DNAJB11 RAC1 RBM39 CNN2 H1-3 CA2 NAP1L4 LPP RPS20 MSN SH3BGRL NDUFA11 C4A RPS3 CDC42 H2BC15 PPIF UFM1 MTPN SH3GL2 MANF CALM2 AKR1B1 TAGLN2 NAXE U2AF1L4 LMNB2 CFL2 ALDH6A1 COL6A2 ITGB1 GSPT1 HSPB1 TUBB4B PNP H2AC1 HNRNPA1 APRT G6PD SYNCRIP HNRNPH3 COX7C ACTN3 RUVBL2 GAA PGM3 PEDS1-UBE2V1 SRSF7 PPIAL4C RPL6 H2BC5 S100A6 DPP3 CFH CDS2 PLIN3 GOT2 RALB CNTN1 SERPINB1 FLNC ELOB PARK7 CKMT1A CAPG PHPT1 PTMA RPL18 AHSG LGALS1 VPS29 AKR7L RPL11 PTGR1 ALDH5A1 LDHC RAB7A TPM3 ARPC3 CAPS LANCL1 HSP90AA1 COPZ1 KPNA4 SNCG TUBAL3 CALU RNH1 CYB5R3 COL4A1 SERPINH1 CDK2 CDK13 RPL10A RAB3B EMILIN1 ARHGAP1 CKM MAP2 RPL34 KNG1 PAFAH1B1 H2AX SLC1A3 CKMT1B NPEPPS RPL28 SYN3 UQCRFS1 CORO1A VAMP3 NUDC IPO7 POSTN PHB1 RUFY3 PEA15 COL5A1 APOA2 HNRNPUL2 NEFM MXRA7 CRABP1 RAB18 PCCB CDK1 TWF2 SAE1 ISOC1 ST13 ATP5MC1 SOD1 HSPG2 SERPINB6 PLP2 RPS25 C4B DES ATP6V1E2 HIP1 PPP2CB LUC7L2 KPNB1 PDAP1 ATP5MG DDAH2 RPN2 IQGAP2 ATP5F1A KDELR1 FDPS S100A12 RBMXL3 TLN2 ACOT13 NARS1 AP2M1 CD81 DBNL CTBP2 AK4 ATP5PB RDX TRIM33 ALDH4A1 COL1A1 HNRNPA3 PPP1CB CTNNA2 ETFA PSMD2 EIF5A2 PGRMC1 IGL CDK14 SARNP RARS1 TUBA3E HMGN4 NAPG HMGB2 COX6B1 PFDN4 ATP6V1G2 RPS7 PZP APOC3 DDAH1 EPB41L3 TBCA EPB41L1 LMAN1 SEPTIN7 LGALS3BP SEC61B RAB3A GSTM4 CRKL PSMC1 RPL5 COMT GLUL RAB22A CBX3 RPS16 NPM1 LETM1 YWHAG DAD1 RPL35 DNAJB6 TYMP GPNMB PLG
